Paper: PMC10170152 (part 1 of 2)
Source: Rummagene, which extracts columns of genes from supplementary tables. Genes are given as human symbols even where the study used another organism, and not in the table's order.

Column: 41392_2023_1401_MOESM2_ESM.xls-Sheet1-Olaparib
Caption: which can be attributed to the tissue of origin and histological subtype18 (Supplementary Fig. **S2**)  Table S2. The signature module for each drug derived by WGCNA analysis
Genes (82): ACADVL, ANKFY1, ARRB2, AURKB, B9D1, BORCS6, C1QBP, CAMTA2, CLUH, CNTROB, CRK, CTC1, CTDNEP1, CTNS, CYB5D1, CYB5D2, DERL2, DHX33, DPH1, DVL2, EIF4A1, EIF5A, EIF5AL1, ELP5, EMC6, FXR2, GEMIN4, GLOD4, INPP5K, ITGAE, KIAA0753, LIAT1, MED11, MED31, METTL16, MINK1, MIS12, MPDU1, MRM3, MYBBP1A, NAA38, NCBP3, NDEL1, NEURL4, NUP88, PAFAH1B1, PELP1, PFAS, PFN1, PHF23, PITPNA, PLD2, POLR2A, PRPF8, PSMB6, RABEP1, RNASEK, RNF167, RPA1, RPAIN, SCO1, SENP3, SGSM2, SLC25A11, SMG6, SMYD4, SPAG7, STX8, TAX1BP3, TIMM22, TLCD3A, TMEM107, TRAPPC1, TSR1, TXNDC17, UBE2G1, VPS53, WDR81, WRAP53, YWHAE, ZNF232, ZZEF1

Column: 41392_2023_1401_MOESM2_ESM.xls-Sheet1-Rucaparib
Caption: which can be attributed to the tissue of origin and histological subtype18 (Supplementary Fig. **S2**)  Table S2. The signature module for each drug derived by WGCNA analysis
Genes (82): ACADVL, ANKFY1, ARRB2, AURKB, BORCS6, C1QBP, CAMTA2, CLUH, CNTROB, CRK, CTC1, CTDNEP1, CTNS, CYB5D1, CYB5D2, DERL2, DHX33, DPH1, DVL2, EIF4A1, EIF5A, EIF5AL1, ELAC2, ELP5, EMC6, FXR2, GEMIN4, GLOD4, INPP5K, ITGAE, KIAA0753, LIAT1, MED11, MED31, METTL16, MINK1, MIS12, MPDU1, MRM3, MYBBP1A, NAA38, NCBP3, NDEL1, NEURL4, NUP88, PAFAH1B1, PELP1, PFAS, PFN1, PHF23, PITPNA, PLD2, POLR2A, PRPF8, PSMB6, RABEP1, RNASEK, RNF167, RPA1, RPAIN, SCO1, SENP3, SGSM2, SLC25A11, SMG6, SMYD4, SPAG7, STX8, TAX1BP3, TIMM22, TLCD3A, TMEM107, TRAPPC1, TSR1, TXNDC17, UBE2G1, VPS53, WDR81, WRAP53, YWHAE, ZNF232, ZZEF1

Column: 41392_2023_1401_MOESM2_ESM.xls-Sheet1-Talazoparib
Caption: which can be attributed to the tissue of origin and histological subtype18 (Supplementary Fig. **S2**)  Table S2. The signature module for each drug derived by WGCNA analysis
Genes (84): ACADVL, ANKFY1, ARRB2, AURKB, BORCS6, C1QBP, CAMTA2, CLUH, CNTROB, COX10, CRK, CTC1, CTDNEP1, CTNS, CYB5D1, CYB5D2, DERL2, DHX33, DPH1, DVL2, EIF4A1, EIF5A, EIF5AL1, ELAC2, ELP5, EMC6, FXR2, GEMIN4, GLOD4, INPP5K, ITGAE, KIAA0753, LIAT1, MED11, MED31, METTL16, MINK1, MIS12, MPDU1, MRM3, MYBBP1A, NAA38, NCBP3, NDEL1, NEURL4, NUP88, PAFAH1B1, PELP1, PFAS, PFN1, PHF23, PITPNA, PLD2, POLR2A, PRPF8, PSMB6, RABEP1, RNASEK, RNF167, RPA1, RPAIN, SAT2, SCO1, SENP3, SGSM2, SLC25A11, SMG6, SMYD4, SPAG7, STX8, TAX1BP3, TIMM22, TLCD3A, TMEM107, TRAPPC1, TSR1, TXNDC17, UBE2G1, VPS53, WDR81, WRAP53, YWHAE, ZNF232, ZZEF1

Column: 41392_2023_1401_MOESM2_ESM.xls-Sheet1-Olaparib-1
Caption: which can be attributed to the tissue of origin and histological subtype18 (Supplementary Fig. **S2**)  Table S2. The signature module for each drug derived by WGCNA analysis
Genes (83): ACADVL, ANKFY1, ARRB2, AURKB, BORCS6, C1QBP, CAMTA2, CLUH, CNTROB, COX10, CRK, CTC1, CTDNEP1, CTNS, CYB5D1, CYB5D2, DERL2, DHX33, DPH1, DVL2, EIF4A1, EIF5A, EIF5AL1, ELAC2, ELP5, EMC6, FXR2, GEMIN4, GLOD4, INPP5K, ITGAE, KIAA0753, MED11, MED31, METTL16, MINK1, MIS12, MPDU1, MRM3, MYBBP1A, NAA38, NCBP3, NDEL1, NEURL4, NUP88, PAFAH1B1, PELP1, PFAS, PFN1, PHF23, PITPNA, PLD2, POLR2A, PRPF8, PSMB6, RABEP1, RNASEK, RNF167, RPA1, RPAIN, SCO1, SENP3, SGSM2, SLC25A11, SMG6, SMYD4, SPAG7, SRR, STX8, TAX1BP3, TIMM22, TLCD3A, TMEM107, TRAPPC1, TSR1, TXNDC17, UBE2G1, VPS53, WDR81, WRAP53, YWHAE, ZNF232, ZZEF1

Column: 41392_2023_1401_MOESM2_ESM.xls-Sheet1-Cisplatin
Caption: which can be attributed to the tissue of origin and histological subtype18 (Supplementary Fig. **S2**)  Table S2. The signature module for each drug derived by WGCNA analysis
Genes (81): ACADVL, ANKFY1, ARRB2, AURKB, BORCS6, C1QBP, CAMTA2, CLUH, CNTROB, CRK, CTC1, CTDNEP1, CTNS, CYB5D1, CYB5D2, DERL2, DHX33, DPH1, DVL2, EIF4A1, EIF5A, EIF5AL1, ELP5, EMC6, FXR2, GEMIN4, GLOD4, INPP5K, ITGAE, KIAA0753, LIAT1, MED11, MED31, METTL16, MINK1, MIS12, MPDU1, MRM3, MYBBP1A, NAA38, NCBP3, NDEL1, NEURL4, NUP88, PAFAH1B1, PELP1, PFAS, PFN1, PHF23, PITPNA, PLD2, POLR2A, PRPF8, PSMB6, RABEP1, RNASEK, RNF167, RPA1, RPAIN, SCO1, SENP3, SGSM2, SLC25A11, SMG6, SMYD4, SPAG7, STX8, TAX1BP3, TIMM22, TLCD3A, TMEM107, TRAPPC1, TSR1, TXNDC17, UBE2G1, VPS53, WDR81, WRAP53, YWHAE, ZNF232, ZZEF1

Column: 41392_2023_1401_MOESM2_ESM.xls-Sheet1-Temozolomide
Caption: which can be attributed to the tissue of origin and histological subtype18 (Supplementary Fig. **S2**)  Table S2. The signature module for each drug derived by WGCNA analysis
Genes (984): ABCE1, ABHD4, ABTB1, ACAD10, ACAD9, ACAT2, ACBD4, ACRV1, ACSS2, ACVR1, ACYP2, ADAMTS13, ADCY6, ADHFE1, AFG2A, AGA, AHCTF1, AIG1, AJM1, ALG10, ALG2, AMT, ANAPC1, ANAPC7, ANKK1, ANKRA2, ANKRD24, ANKZF1, ANLN, ANO8, ANP32A, ANP32E, ANXA4, APBB3, API5, AQR, ARFGAP3, ARHGAP11A, ARHGAP11B, ARHGAP19, ARHGEF39, ARL6IP1, ARL6IP6, ARL8A, ARSA, ARSD, ASF1B, ASIC3, ASNSD1, ASPM, ATAD5, ATF6, ATOSB, ATP6AP2, ATRIP, AUNIP, AURKA, B4GALT7, BANF1, BARD1, BBC3, BBOF1, BBS12, BBS2, BCL3, BCLAF3, BEAN1, BEND3, BET1L, BIRC5, BLM, BRCA1, BRI3BP, BRIP1, BSDC1, BTG1, BUB1, BUB1B, C12orf76, C18orf54, C19orf67, C1QTNF6, C1RL, C20orf202, C22orf23, C4orf46, C5orf34, C9orf40, CACNB3, CACYBP, CAD, CALCOCO1, CALCOCO2, CALML6, CASTOR1, CATSPERG, CCDC138, CCDC146, CCDC150, CCDC159, CCDC18, CCDC34, CCDC40, CCDC92, CCNA2, CCNB1, CCNB2, CCNDBP1, CCNE2, CCNF, CCP110, CCPG1, CCS, CCT2, CCT4, CCT6B, CCT7, CCT8, CD151, CD63, CDC20, CDC25A, CDC25C, CDC45, CDC6, CDC7, CDCA3, CDCA5, CDCA7, CDCA8, CDK1, CDK2, CDK4, CDKL3, CDKN3, CDNF, CDT1, CEACAM19, CEBPZ, CENPA, CENPE, CENPF, CENPH, CENPI, CENPK, CENPL, CENPO, CENPP, CENPQ, CENPU, CENPW, CEP128, CEP135, CEP152, CEP55, CEP76, CEP78, CEP85, CFAP263, CFAP53, CFAP70, CFL1, CHAF1A, CHAF1B, CHPF, CHRNA5, CHTF18, CIMAP1B, CIMAP1C, CIP2A, CIRSR, CIT, CKAP2L, CKAP5, CKS1B, CKS2, CLBA1, CLHC1, CLN6, CLPB, CLSPN, CLSTN3, CMSS1, CNGA4, CNOT12, CNOT9, COA7, COG7, COPRS, COX11, CPEB4, CPLANE2, CPSF3, CPSF7, CREB3L2, CREBRF, CRELD1, CRYL1, CSE1L, CST3, CSTF2, CTBS, CTCF, CTDSPL2, CTNNAL1, CTPS1, CTSO, CUL7, CUL9, CYP2D7, CYP3A4, CYP3A43, DARS2, DAZAP1, DBF4B, DBR1, DCDC2B, DCK, DCST2, DCUN1D3, DDIAS, DDX23, DDX46, DEK, DENND6B, DEPDC1, DEPDC1B, DHFR, DHRS12, DHX9, DIAPH3, DLEC1, DLGAP4, DLGAP5, DMGDH, DNA2, DNAAF1, DNAJA1, DNAJB2, DNAJB9, DNAJC4, DNAJC9, DNASE2, DNHD1, DONSON, DORIP1, DSN1, DTL, DTYMK, DUSP28, DUSP8, DUT, DYNC2I1, DYNC2LI1, E2F1, E2F2, E2F3, E2F8, ECHDC2, ECT2, EFCAB6, EFTUD2, EIF1AX, EIF2AK3, EIF4E, ELAVL1, ELMOD3, EME1, ENDOV, ENGASE, ENOPH1, ERCC6L, ERICH2, ERLEC1, ERMAP, ERN1, ESPL1, EVI5L, EXD3, EXO1, EXOSC3, EXOSC9, EZH1, EZH2, FAM111B, FAM174A, FAM227A, FAM228B, FAM229A, FAM234A, FANCA, FANCB, FANCD2, FANCE, FANCG, FANCI, FARSB, FBXL17, FBXO5, FBXW4, FBXW8, FCHSD1, FEN1, FH, FHIP1B, FICD, FIGNL1, FIRRM, FNDC11, FOXM1, FSBP, FUBP1, FURIN, FUS, GAA, GABARAPL1, GABPB1, GART, GCC2, GDF15, GDF9, GEMIN6, GEMIN8, GEN1, GFPT1, GHDC, GINS1, GINS2, GINS3, GINS4, GIPR, GLB1, GLB1L, GLIPR1L2, GMNN, GMPPA, GNPTG, GNS, GOLGA2, GOLGA3, GOLGA6A, GOLGA6B, GOLGA6C, GOLGA6D, GOLGA6L4, GOLGB1, GPATCH11, GPN3, GPR108, GRN, GSTCD, GTF2IRD2, GTF2IRD2B, GTSE1, H2AZ1, H6PD, HAGH, HAPLN2, HAT1, HAUS2, HAUS6, HAUS8, HBP1, HCFC1, HDAC5, HELLS, HEMK1, HERPUD1, HEXD, HGSNAT, HJURP, HLCS, HMGB2, HMGCL, HMGN2, HMMR, HNRNPA2B1, HNRNPA3, HNRNPAB, HNRNPC, HNRNPD, HNRNPDL, HNRNPH1, HNRNPH3, HNRNPK, HNRNPL, HNRNPM, HNRNPR, HNRNPU, HROB, HSD11B1L, HSD17B3, HSF4, HSPA8, IDUA, IFITM10, IFT20, IFT43, IGFALS, IGIP, IGSF22, IL11RA, IL17RC, ILKAP, INCA1, INCENP, INO80B, INTS7, IPO11, IPO9, IQSEC2, ISG20, ISOC1, ITGB3BP, ITM2B, IZUMO4, JUNB, JUND, KCTD18, KCTD21, KDELR3, KDM6B, KHDRBS1, KIAA0319L, KIAA0513, KIF11, KIF14, KIF15, KIF18A, KIF18B, KIF20A, KIF20B, KIF22, KIF23, KIF24, KIF2C, KIF4A, KIFC1, KLC4, KLHDC1, KLHDC7B, KLHL24, KNL1, KNSTRN, KNTC1, KPNA2, KPNB1, KRCC1, LARP4, LAS1L, LASP1NB, LBR, LCA5L, LDHD, LENG8, LEPROT, LGI4, LHPP, LIG1, LIN54, LIN9, LMBR1L, LMF1, LMNB1, LMNTD2, LMOD1, LRP1, LRP10, LRRC23, LRRC27, LRRC40, LRRC56, LRRC58, LRSAM1, LSM3, LSM6, LTBP3, LURAP1L, LYRM9, LZTS3, MAD2L1, MAGED2, MAN1B1, MAN2B1, MAN2B2, MAN2C1, MANBA, MAP1LC3B, MAPK8IP3, MAPRE3, MARF1, MASTL, MATN1, MATR3, MBD5, MCM10, MCM2, MCM3, MCM4, MCM5, MCM6, MCM8, MDC1, MELK, MGAT4B, MIA2, MIB2, MIOX, MIS18A, MKI67, MKNK2, MMAA, MMP19, MMS22L, MND1, MNT, MOGS, MOV10L1, MPHOSPH9, MRPL11, MRPL19, MRPS9, MSH2, MSH6, MSRB2, MST1, MTA2, MTCH2, MTFR2, MTHFD1, MTMR11, MXD4, MXRA8, MYBL2, MYCBPAP, MYL5, MYO15A, MYO15B, MYOM1, NAA15, NAA50, NABP2, NAF1, NAGLU, NASP, NAT10, NBR1, NCAPD2, NCAPG, NCAPG2, NCAPH, NDC1, NDC80, NEDD1, NEIL3, NEK2, NEMP1, NEURL2, NFE2L1, NIF3L1, NKPD1, NLN, NMRK1, NOL10, NOL3, NOXRED1, NPIPB7, NPIPB8, NR1D1, NR1H2, NRBP2, NRF1, NRM, NSD2, NSL1, NTN5, NUCB1, NUCKS1, NUCLEOLIN, NUF2, NUP107, NUP133, NUP153, NUP160, NUP35, NUP54, NUP98, NUPR1, NUSAP1, OCEL1, ODC1, OGFOD2, OIP5, OPLAH, OR13J1, OR52B6, ORAI3, ORC1, ORC2, OSCP1, OTUD1, OTUD5, P2RX4, P2RY4, P4HA2, PA2G4, PAICS, PAN2, PAQR6, PARP1, PARPBP, PASK, PBXIP1, PCLAF, PCNA, PCSK4, PET100, PEX11G, PGGHG, PGPEP1, PHF19, PHF21A, PHYKPL, PIERCE2, PIF1, PIGV, PIGZ, PIK3IP1, PJVK, PKMYT1, PLA2G4C, PLBD2, PLD1, PLD3, PLEKHM1, PLK1, PLK4, PLPP5, PNPLA2, PNPT1, PNRC1, POC1A, POFUT2, POLA1, POLA2, POLD1, POLD3, POLD4, POLE, POLQ, POLR1A, POLR1E, POLR2D, POMGNT1, POU6F1, PPAT, PPCS, PPIH, PPIL6, PPM1G, PPP1CC, PPP2R5B, PRC1, PRDX5, PRICKLE4, PRIM1, PRKDC, PRKN, PRPF19, PRPF38A, PRPF40A, PRPF40B, PRPS1, PRR11, PSAP, PSMA4, PSMC3, PSMC3IP, PSMD1, PSMD11, PSMG1, PSRC1, PTBP1, PTGES3, PTMA, PTPRH, PTTG1, PUM3, PXMP2, QTRT2, R3HDM1, R3HDM2, RAB24, RAB43, RAB4B, RAB5B, RABAC1, RABL2A, RACGAP1, RAD18, RAD51, RAD51C, RAD54L, RAPGEF2, RASA4B, RBBP4, RBBP7, RBBP8, RBCK1, RBL1, RBM14, RBMX, RCC1, RETREG3, RETSAT, RFC1, RFC5, RFNG, RHBDD1, RHBDL1, RHNO1, RIF1, RMI1, RNASEH1, RNASEH2A, RNF103, RNF170, RNF215, RNF44, RNPEPL1, RPA2, RPAP3, RPIA, RPP30, RPS10, RRM1, RRM2, RRP15, RRP1B, RSPH3, RSRP1, RUFY4, RUMY1, RUMY2, RUMY4, RUSF1, RUVBL1, SAAL1, SACK1D, SAE1, SAFB, SAMD1, SAPCD2, SART3, SASS6, SAT1, SAXO4, SCARB2, SCRN2, SEC16B, SEC24D, SEH1L, SEL1L, SEMA3B, SENP1, SERBP1, SF1, SF3A3, SFPQ, SGO1, SGO2, SH3BGR, SHCBP1, SHMT1, SIDT2, SIL1, SIRT3, SKA1, SKA2, SKP2, SLBP, SLC16A8, SLC17A5, SLC24A1, SLC27A1, SLC2A11, SLC38A10, SLC39A13, SLC66A3, SLC67A1, SLF1, SMARCD1, SMC1A, SMC2, SMC4, SMIM14, SMPD1, SMPD4, SMS, SMU1, SNRNP40, SNRNP48, SNRPA, SNRPA1, SNRPD1, SNX33, SPAG4, SPAG5, SPATA1, SPATA20, SPATA25, SPATA32, SPATA7, SPC24, SPC25, SPDL1, SPG11, SPSB3, SQSTM1, SRP9, SRSF1, SRSF10, SRSF3, SRSF7, SRSF9, SSRP1, STARD7, STIL, STIM1, STIP1, STK16, STKLD1, STMN1, STRC, STX5, SUV39H1, SUZ12, SWT1, SYCE3, SYVN1, TACC3, TAF1B, TAF5, TAF5L, TARDBP, TBC1D10A, TBC1D17, TCERG1, TCF19, TCOF1, TCP11L2, TEDC2, TEFM, TEKT3, TEX22, THBS3, THOC1, THRAP3, TICRR, TIMELESS, TIPIN, TK1, TK2, TLCD2, TM2D1, TMBIM4, TMEM127, TMEM150A, TMEM178A, TMEM184B, TMEM219, TMEM232, TMEM53, TMEM59, TMEM63B, TMEM86A, TMEM91, TMEM97, TMPO, TMUB2, TNXB, TOE1, TOM1, TOP2A, TOPBP1, TP53INP1, TP53INP2, TPCN1, TPP1, TPRKB, TPX2, TRADD, TRAF1, TRAIP, TROAP, TSC22D3, TSLIG3B, TSPAN31, TTC17, TTC21A, TTC27, TTF2, TTK, TTLL1, TTLL3, TUBA1B, TUBA1C, TUBB, TUBG1, TUBGCP4, TUT7, TXNDC11, TYMP, TYMS, U2AF1, U2AF2, UBE2C, UBE2N, UBE2S, UBE2T, UBL4B, UBQLNL, UBTF, UCHL5, UCN, ULK1, UMPS, UNC50, UNG, URB2, USP1, USP14, USP37, USP39, UTP20, UTP6, VAMP4, VMAC, VPS37D, VPS9D1, WBP1, WDCP, WDR13, WDR26, WDR4, WDR45, WDR76, WEE1, WFS1, WIPI1, WNT2B, XPO1, XRCC2, XRCC5, YEATS4, YIPF1, YIPF2, YIPF6, YPEL2, YPEL5, YWHAQ, ZBTB4, ZC3H6, ZCWPW2, ZDHHC1, ZDHHC24, ZFPL1, ZFYVE1, ZGRF1, ZNF207, ZNF326, ZNF333, ZNF367, ZNF396, ZNF425, ZNF449, ZNF519, ZNF554, ZNF843, ZNF862, ZSWIM4, ZSWIM8, ZWILCH, ZWINT

Column: 41392_2023_1401_MOESM2_ESM.xls-Sheet1-Mitomycin-C
Caption: which can be attributed to the tissue of origin and histological subtype18 (Supplementary Fig. **S2**)  Table S2. The signature module for each drug derived by WGCNA analysis
Genes (901): ABCE1, ABTB1, ACAD10, ACAT2, ACBD4, ACRV1, ACSS2, ACTR1B, ACYP2, ADAMTS13, ADCY6, AFG2A, AHCTF1, AJM1, AK8, ALG10, ANAPC7, ANKK1, ANKRA2, ANKRD24, ANKZF1, ANLN, ANO8, ANP32A, ANP32E, ANXA4, API5, AQR, ARFGAP3, ARHGAP11A, ARHGAP11B, ARHGAP19, ARHGEF39, ARL6IP6, ARL8A, ARSA, ARSD, ASF1B, ASNSD1, ASPM, ATAD5, ATF3, ATOSB, ATRAID, AUNIP, AURKA, BANF1, BARD1, BBC3, BBS12, BCAS3, BCLAF3, BEAN1, BIRC5, BLM, BLVRB, BRCA1, BRCA2, BRCC3, BRI3BP, BRIP1, BSDC1, BUB1, BUB1B, BUB3, C12orf76, C18orf54, C19orf67, C1QTNF6, C1RL, C20orf202, C22orf23, C4orf46, C5AR1, C9orf40, CACFD1, CALCOCO1, CALCOCO2, CALML6, CASP2, CASTOR1, CATSPERG, CBX1, CBX4, CCAR1, CCDC138, CCDC146, CCDC150, CCDC159, CCDC18, CCDC24, CCDC34, CCDC40, CCNA2, CCNB1, CCNB2, CCNE2, CCNF, CCP110, CCPG1, CCS, CCT6B, CCT8, CD63, CDC20, CDC25C, CDC27, CDC45, CDC6, CDC7, CDCA2, CDCA5, CDCA7, CDCA8, CDK1, CDK2, CDK2AP1, CDK4, CDKL3, CDKN3, CDNF, CDT1, CEACAM19, CEBPZ, CENPA, CENPE, CENPF, CENPH, CENPI, CENPK, CENPL, CENPO, CENPP, CENPQ, CENPU, CENPW, CEP128, CEP135, CEP152, CEP55, CEP76, CEP78, CEP83, CEP85, CFAP53, CFAP70, CFL1, CHAF1A, CHAF1B, CHMP1B, CHPF, CHPF2, CHRNA5, CHTF18, CHUK, CIMAP1B, CIMAP1C, CIP2A, CIRSR, CIT, CKAP2, CKAP2L, CKAP5, CKS2, CLBA1, CLCNKA, CLN6, CLPB, CLSPN, CLSTN3, CLU, CNOT12, CNOT9, COA5, COG7, COPG1, COPS4, COQ8B, COX11, CPAP, CPEB4, CPLANE2, CREB3L2, CREBRF, CRELD1, CRLF3, CRYL1, CST3, CSTF2, CTBS, CTDSPL2, CTPS1, CUL7, CUL9, CWF19L1, CYB5R1, DAZAP1, DBF4B, DBR1, DCK, DCUN1D3, DDIAS, DDX11, DDX23, DDX46, DDX55, DEK, DENND6B, DENR, DEPDC1, DEPDC1B, DHFR, DHRS12, DHX9, DIAPH3, DLGAP4, DLGAP5, DMGDH, DNA2, DNAAF1, DNAJA1, DNAJB2, DNAJB9, DNAJC4, DNAJC8, DNAJC9, DNAL4, DNASE2, DNHD1, DONSON, DORIP1, DPF1, DSN1, DTL, DTYMK, DUT, DYNC2I1, DYNC2LI1, E2F1, E2F2, E2F7, E2F8, ECT2, EFCAB6, EFTUD2, EIF2AK3, EIF4E, ELAVL1, ELMOD3, EME1, ENDOV, ENOPH1, ERCC6L, ERI1, ERICH2, ERLEC1, ERMAP, ERN1, ESCO2, ESPL1, EVI5L, EXD3, EXO1, EXOSC3, EXOSC9, EZH2, FAM111B, FAM174A, FAM227A, FAM228B, FAM229A, FAM234A, FANCA, FANCB, FANCD2, FANCG, FANCI, FARSB, FBXL15, FBXL17, FBXO5, FBXW4, FBXW8, FEN1, FH, FHIP1B, FHIP2A, FICD, FIGNL1, FIRRM, FNDC11, FOXO4, FSBP, FUBP1, FURIN, FUS, G3BP1, GAA, GABARAPL1, GABPB1, GDF15, GEMIN6, GEN1, GGT7, GHDC, GINS1, GINS2, GINS3, GINS4, GLB1, GLB1L, GMNN, GNPTG, GNS, GOLGA6A, GOLGA6B, GOLGA6C, GOLGA6D, GOLGB1, GPATCH11, GPN3, GPR108, GPSM2, GRN, GSTCD, GSTK1, GTF2IRD2, GTF2IRD2B, GTSE1, H2AZ1, H6PD, HAGH, HAT1, HAUS2, HAUS6, HAUS8, HBP1, HCFC1, HDAC11, HDAC5, HELLS, HJURP, HLCS, HMGB1, HMGB2, HMGCL, HMGN2, HMMR, HNRNPA2B1, HNRNPA3, HNRNPAB, HNRNPC, HNRNPD, HNRNPDL, HNRNPH1, HNRNPH3, HNRNPK, HNRNPL, HNRNPM, HNRNPR, HNRNPU, HPRT1, HROB, HS1BP3, HSD11B1L, HSD17B3, HSPA8, IDUA, IFITM10, IFT140, IFT20, IFT43, IGSF22, IL17RC, ILKAP, INCA1, INCENP, INO80B, INTS7, IPO11, IPO9, IQCN, IQSEC2, IRF2BP2, ISOC1, ITGB1BP1, ITGB3BP, ITM2B, IZUMO4, JAK3, JUNB, JUND, KCTD18, KCTD21, KDM5B, KDM6B, KHDRBS1, KIAA0319L, KIAA0513, KIF11, KIF14, KIF15, KIF18A, KIF18B, KIF20A, KIF20B, KIF22, KIF23, KIF24, KIF2C, KIF4A, KIFC1, KLC4, KLF9, KLHDC7B, KLHL24, KNL1, KNSTRN, KNTC1, KPNA2, KPNB1, KRCC1, LARP4, LASP1NB, LBR, LCA5L, LDHD, LEKR1, LEPROT, LHPP, LIG1, LIN54, LIN9, LMBR1L, LMF1, LMNB1, LMNTD2, LMOD1, LRP1, LRRC23, LRRC27, LRRC40, LRRC56, LRRC58, LRSAM1, LSM3, LSM6, LTBP3, LURAP1L, LYRM9, LZTS3, MAD2L1, MAN1B1, MAN2B1, MAN2B2, MAP1LC3B, MAPRE3, MATN1, MATR3, MBD5, MCM10, MCM2, MCM3, MCM4, MCM5, MCM6, MCM8, MCMBP, MELK, MGAT4B, MIA2, MIB2, MIS18A, MKI67, MKNK2, MKRN1, MMAA, MMP19, MMP24OS, MND1, MNT, MOGS, MPG, MPHOSPH9, MRPL11, MSH2, MSH6, MSRB2, MST1, MTFR2, MXD4, MXRA8, MYBL2, MYCBPAP, MYL5, MYO15A, MYO15B, MYOM1, NAA15, NAA50, NABP2, NAGLU, NASP, NBR1, NCAPG, NCAPG2, NCAPH, NDC1, NDC80, NEDD1, NEIL3, NEK2, NEMP1, NEURL2, NFE2L1, NIF3L1, NKPD1, NLN, NMRK1, NOL3, NOM1, NR1H2, NRF1, NRM, NSL1, NT5DC2, NTN5, NUCB1, NUCLEOLIN, NUF2, NUP107, NUP133, NUP160, NUP35, NUP37, NUP54, NUP98, NUPR1, NUSAP1, OCEL1, ODAD4, OGFOD2, OIP5, OPLAH, OR13J1, OR52B6, ORAI3, ORC1, ORC2, ORC6, OS9, OSCP1, OTUD1, P2RX4, PAICS, PAQR6, PARP1, PARPBP, PASK, PAXIP1, PBK, PBXIP1, PCGF6, PCLAF, PCNA, PCSK4, PDS5B, PET100, PEX11G, PGM2, PGPEP1, PHETA1, PHF19, PHF21A, PHYKPL, PIERCE2, PIF1, PIGV, PIGZ, PIK3IP1, PKMYT1, PLA2G4C, PLBD2, PLD3, PLEKHM1, PLK1, PLK4, PNPLA2, PNRC1, POFUT2, POLA1, POLA2, POLD1, POLD3, POLD4, POLE, POLL, POLQ, POLR2D, POLR3G, POMGNT1, PPAT, PPCS, PPIH, PPIL6, PPM1G, PPP1CC, PPP1R15A, PPP1R8, PPP2R5B, PRC1, PRDX5, PRICKLE4, PRIM1, PRKDC, PRKN, PRPF19, PRPF38A, PRPF40A, PRPF40B, PRPS1, PRR11, PRSS27, PSAP, PSMA4, PSMC3IP, PSMD1, PSMD11, PSME3, PSMG1, PSRC1, PTBP1, PTGES3, PTMA, PTPRH, PTTG1, PXMP2, QTRT2, R3HDM1, R3HDM2, RAB24, RAB5B, RABL2A, RABL2B, RACGAP1, RAD18, RAD51, RAD51C, RAD54L, RASA4B, RBBP8, RBCK1, RBL1, RBM14, RBMX, RCC1, RETREG2, RETREG3, RETSAT, RFC3, RFC5, RHBDD1, RHBDF2, RIF1, RMI1, RNF103, RNF187, RNF215, RNF44, RNPEPL1, RPA2, RPAP3, RPE, RPP30, RRM1, RRM2, RRP15, RRP1B, RSPH3, RTTN, RUFY4, RUMY1, RUMY2, RUMY4, RUSF1, RUVBL1, SAAL1, SACK1D, SAE1, SAFB, SAMD1, SAPCD2, SART3, SASS6, SAT1, SCARB2, SCRN2, SEH1L, SEL1L, SEMA3B, SENP1, SERBP1, SF1, SF3A3, SFPQ, SGO1, SGO2, SGSH, SH3BGR, SHCBP1, SIAE, SIDT2, SIRT3, SKA1, SKA2, SKA3, SLC16A8, SLC24A1, SLC26A11, SLC27A1, SLC39A13, SLC66A3, SLC67A1, SLF1, SMC2, SMC3, SMC4, SMC6, SMIM14, SMPD4, SNRNP40, SNRPA1, SNRPD1, SPAG4, SPAG5, SPATA1, SPATA20, SPATA25, SPC24, SPC25, SPDL1, SRRT, SRSF1, SRSF10, SRSF3, SRSF7, SSB, SSRP1, STAG1, STARD7, STIL, STIM1, STIP1, STK16, STMN1, STX5, SUZ12, SWT1, SYCE3, SYVN1, TACC3, TAF1A, TAF5, TARDBP, TBC1D10A, TBC1D17, TCERG1, TCF19, TCP11L2, TEDC2, TEFM, TFAM, THBS3, THOC1, TICRR, TIMELESS, TIMM8A, TIPIN, TK1, TK2, TLCD2, TLR5, TM2D1, TMBIM4, TMEM127, TMEM150A, TMEM178A, TMEM184B, TMEM187, TMEM205, TMEM219, TMEM232, TMEM234, TMEM254, TMEM53, TMEM59, TMEM63B, TMEM86A, TMEM97, TMPO, TNXB, TOE1, TOLLIP, TOM1, TOP2A, TOPBP1, TP53INP1, TP53INP2, TPCN1, TPP1, TPRKB, TPX2, TROAP, TSC22D3, TSLIG3B, TSPAN31, TTC17, TTC21A, TTF2, TTK, TTLL1, TTLL3, TUBA1B, TUBA1C, TUBB, TUBG1, TUBGCP4, TXNDC11, TYMS, U2AF1, U2AF2, UBC, UBE2C, UBE2H, UBE2N, UBE2S, UBE2T, UBL4B, UBQLNL, UBTF, UCN, ULK1, UMPS, UNC50, UNG, URB2, USP1, USP14, USP37, USP39, UTP18, UTP20, UTP6, VBP1, VMAC, VPS37D, VPS9D1, VWA5A, WBP1, WDCP, WDR26, WDR76, WFS1, WIPI1, WNT2B, XPO1, XRCC2, XRCC5, YEATS4, YIPF1, YIPF2, YIPF3, YPEL2, YPEL5, YWHAQ, ZBTB22, ZBTB4, ZC3H6, ZCWPW2, ZDHHC1, ZDHHC24, ZDHHC9, ZFAND3, ZFPL1, ZFYVE1, ZGRF1, ZNF143, ZNF207, ZNF326, ZNF367, ZNF396, ZNF425, ZNF467, ZNF519, ZNF554, ZNF843, ZNF862, ZSWIM4, ZSWIM8, ZWILCH, ZWINT
